Source: Rummagene, which extracts columns of genes from supplementary tables. Genes are given as human symbols even where the study used another organism, and not in the table's order.

Genes (7): CD34, CD4, CD68, NCAM1, PTPRC, SPN, TNFRSF8
Column: main.pdf-0-Table_1_Results_of_the_immunohistochemical_panel_applied

Paper: PMC10334325
